Source: Rummagene, which extracts columns of genes from supplementary tables. Genes are given as human symbols even where the study used another organism, and not in the table's order.

Genes (23): ITGAV, CCND2, ASAP1, DNM2, CCL23, ANAPC1, PPP3CB, IL1R2, VASP, GAB2, CDC16, NFATC4, MAP3K1, CD80, PIK3R1, POLR1C, RPS6KB1, WAS, TNFRSF1A, EP300, IL21R, CDK4, HSPB1
Column: 12859_2017_Article_1669.nxml--Multifunctional_genes
Caption: pipeline was developed to find genes that are associated with multiple gene-sets. There were **1**  Comparison of multifunctional genes from FCM gene-sets and KEGG pathways. Multifunctional genes that were involved in at least 3 FCM DC gene-sets were also overlapping between KEGG pathwaysNFATC4CCL23GAB2IL21RVASPANAPC1ASAP1CCND2CD80CDC16CDK4DNM2EP300HSPB1IL1R2ITGAVMAP3K1POLR1CPPP3CBRPS6KB1TNFRSF1AWASPIK3R1

Paper: PMC5461682
